Paper: PMC9742470
Gene lists read by software from the paper's tables and supplementary files (Rummagene). Names were converted to human gene symbols, whatever the organism studied; row order is not kept.

Column: DataSheet_1.docx-0-Mapped_Gene; DataSheet_1.docx-1-Mapped_Gene
Caption: SNPs without linkage disequilibrium (r2 < 0.01) were utilized as the genetic instruments ( **Supplementary Table 1**)  Click here for additional data file
Genes (21): TCN2, HNF1A, MMAA, CPS1, CUBN, FUT2, FOLR3, TCN1, MMACHC, FUT6, MTHFR, CLYBL, ALPL, ABCD4, DPEP1, NOX4, SLC17A3, MMUT, MTR, CBS, CD320
